Gene lists read by software from the paper's tables and supplementary files (Rummagene). Names were converted to human gene symbols, whatever the organism studied; row order is not kept.

Genes (1984): A2ML1, A4GALT, AARD, ABCA1, ABCA10, ABCA12, ABCA3, ABCB9, ABCC2, ABCD1, ABHD8, ABLIM2, ABLIM3, ABR, ABTB1, ACAA2, ACBD7, ACE, ACER2, ACKR2, ACKR3, ACOX2, ACP5, ACSL1, ACSS3, ACTA2, ACTBL2, ACVRL1, ADA, ADAM12, ADAMTS12, ADAMTS16, ADAMTS20, ADAMTS5, ADAMTS6, ADAMTS7, ADAMTS9, ADAMTSL1, ADCY6, ADD2, ADD3, ADGRE1, ADGRE2, ADGRE5, ADGRF1, ADGRF3, ADGRF4, ADGRL1, ADGRL4, ADGRV1, ADH7, ADORA1, ADPRH, ADRA1D, AEBP1, AFDN, AGMO, AGPAT4, AHRR, AIM2, AJAP1, AJUBA, AK4, AK5, AK7, AK8, AKAP12, AKAP7, AKNAD1, AKR1B10, AKR1C1, AKR1C2, AKR1D1, AKT3, ALDH1A1, ALDH1L1, ALDH1L2, ALDH3A1, ALDH3B2, ALDH5A1, ALG1L2, ALOX5, ALPG, ALPK3, ALPL, ALPP, ALX1, AMOT, AMZ1, ANGPT1, ANGPTL2, ANGPTL4, ANK2, ANKFN1, ANKRD22, ANKRD34A, ANKRD44, ANKRD45, ANKRD6, ANO3, ANO5, ANO7, ANO8, ANOS1, ANPEP, ANXA10, ANXA6, ANXA9, AOAH, AOC1, AP5B1, APBA2, APBB1, APCDD1, APCDD1L, APEX1, APH1B, APLP1, APOBEC3D, APOBEC3G, APOBEC3H, APOC1, APOD, APOE, ARC, ARHGAP20, ARHGAP30, ARHGAP31, ARHGAP4, ARHGEF6, ARHGEF9, ARL11, ARL14EPL, ARL6IP5, ARL9, ARRB2, ARSD, ARSI, ASIC2, ASIC3, ASPHD1, ASRGL1, ASTN1, ASTN2, ATG9B, ATOSB, ATP13A1, ATP2B4, ATP6V0A4, ATP6V1B1, ATP8B2, ATP8B4, AUTS2, AVPR2, AZGP1, B3GALT2, B3GALT5, B3GNT7, B4GALNT2, B4GALNT4, B4GALT6, BACH2, BARX1, BARX2, BATF2, BBC3, BBOF1, BCAN, BCHE, BCL11A, BCL11B, BCL2L10, BCO2, BEST1, BEST3, BEX4, BHLHE40, BICC1, BIN1, BMERB1, BMP3, BMP4, BMP6, BMP7, BMP8B, BNC2, BNIPL, BRSK1, BSPRY, BST1, BST2, BTBD19, C10orf67, C11orf91, C12orf56, C15orf62, C16orf86, C1QTNF2, C1orf74, C2CD4A, C3AR1, C3orf18, C3orf70, C5, C5orf46, C5orf63, C6orf15, C8orf48, C8orf88, CABP1, CACNA1A, CACNA2D1, CACNB4, CACNG4, CACNG6, CADM4, CALB1, CALB2, CALCOCO1, CALHM2, CALHM3, CALHM5, CAMK1G, CAMK4, CAMKK1, CAPN5, CAPS, CARD14, CARD6, CASP1, CASP9, CASTOR2, CATSPER1, CATSPERG, CATSPERT, CAV1, CCDC102B, CCDC136, CCDC141, CCDC181, CCDC184, CCDC28B, CCDC3, CCDC33, CCDC34, CCDC68, CCDC69, CCDC81, CCDC85A, CCDC88B, CCL2, CCN6, CCNB3, CCRL2, CD163L1, CD180, CD22, CD274, CD300C, CD302, CD33, CD40, CD5, CD52, CD55, CD74, CD96, CDH12, CDH19, CDH23, CDH24, CDH26, CDH8, CDIP1, CDKL5, CDKN1A, CDKN2A, CDKN2B, CDKN3, CDYL2, CEACAM1, CEACAM19, CEACAM5, CEACAM6, CEBPA, CEP112, CERCAM, CERKL, CERS3, CERS4, CFAP20DC, CFAP210, CFAP300, CFAP54, CFAP57, CFI, CFLAR, CGAS, CGB8, CGN, CGREF1, CHCHD10, CHP2, CHRM3, CHST1, CHST10, CHST2, CHST6, CHSY3, CIB2, CIITA, CITED2, CLCA2, CLCF1, CLDN3, CLDN4, CLDN8, CLIC5, CLIP4, CLMP, CLTRN, CLXN, CMBL, CMPK2, CNKSR2, CNR1, CNTLN, CNTN3, CNTN4, COCH, COL13A1, COL18A1, COL1A1, COL5A1, COL5A2, COL5A3, COL6A1, COL6A2, COL6A3, COL6A6, COL8A1, CORO2B, COX6B2, COX7B2, COXFA4L3, CPA6, CPE, CPEB4, CPED1, CPM, CPNE4, CPNE7, CPPED1, CRACR2A, CRCT1, CREB5, CREBRF, CRELD1, CRIP2, CRISPLD1, CRISPLD2, CRPPA, CRYBG2, CSAG1, CSAG2, CSAG3, CSF1R, CSF2, CSF2RA, CSMD1, CSPG4, CSRNP1, CST2, CST6, CT45A1, CT45A10, CT45A5, CT55, CT83, CTH, CTHRC1, CTSF, CTSH, CTSK, CTSS, CTSV, CUTC, CXCL5, CXCL6, CXCL8, CXXC5, CYB5R2, CYFIP2, CYGB, CYP1A1, CYP1B1, CYP24A1, CYP27A1, CYP2A13, CYP2B6, CYP2J2, CYP2S1, CYP2U1, CYP4B1, CYP4F11, CYP4F2, CYP4X1, CYRIA, CYTH4, DAAM2, DAB2, DAB2IP, DAGLA, DAPK1, DAPK2, DBN1, DBNDD1, DCAF8L2, DCBLD2, DCP1B, DCUN1D3, DDAH2, DDIT4L, DDO, DDR2, DDTL, DGKG, DHDH, DIAPH2, DIP2C, DIRAS1, DISC1, DKK3, DLG4, DLK2, DLL1, DLL3, DLL4, DLX3, DLX5, DMBT1, DNAH10, DNAH2, DNAH3, DNAI3, DNAJC22, DNASE1L1, DNER, DNM3, DOCK2, DOCK8, DPP6, DPYSL5, DRC9, DRD2, DRP2, DSC2, DTNA, DTX1, DUSP4, DUSP5, DUSP8, DYNC1I1, DYNLT2B, DYNLT3, DZIP1, EBF3, ECM2, EDA2R, EDAR, EDARADD, EDIL3, EDNRB, EFCAB6, EFEMP2, EFHB, EFR3B, EFS, EGF, EGFLAM, EGLN3, EGR3, EGR4, EHD3, ELAPOR2, ELF3, ELFN2, ELK3, ELMO1, ELOVL4, EMILIN1, EMILIN2, EML1, EMP1, EMP3, EN1, EN2, ENG, ENO2, ENPEP, ENPP4, ENPP5, ENTPD2, ENTPD8, EOGT, EPDR1, EPHA2, EPHA3, EPHA5, EPHA7, EPHB1, EPHB6, EPHX3, EPHX4, EPOR, EPPIN, EPPIN-WFDC6, EPPK1, EPS8L1, EPSTI1, ERBB3, ERG, ERMN, ERN2, ERRFI1, ESAM, ESM1, ESPN, ESX1, ETV1, EVA1B, EVA1C, EVL, EXOC3L4, EXOSC8, EXTL1, EYA1, EYA2, EYA4, F2RL2, F5, FA2H, FAAH, FABP4, FABP6, FAM114A1, FAM124A, FAM131B, FAM133A, FAM171A1, FAM178B, FAM184B, FAM20C, FAM25A, FAM78A, FAM78B, FAM90A1, FAP, FAR2, FARP1, FAT3, FAXC, FBN1, FBP1, FBXO10, FBXO2, FBXO6, FCGBP, FCHSD1, FCRL5, FCRLA, FCRLB, FER1L6, FEZ1, FFAR4, FGF13, FGF5, FGFR1, FGFR3, FGFRL1, FHL1, FHOD3, FIBCD1, FKBP10, FLG, FLNB, FLRT2, FMN1, FMNL1, FMNL3, FN1, FNDC4, FOCAD, FOXA2, FOXC2, FOXF1, FOXL2, FOXN1, FOXO4, FOXR2, FRAS1, FREM2, FRMD3, FRMPD3, FSD1, FSIP1, FSTL5, FUCA2, FUT3, FUT9, FXYD5, FYB1, FYN, FZD10, GABRB3, GABRE, GABRG2, GABRP, GAL, GALC, GALNT13, GALNT14, GALNT5, GASK1B, GAST, GATA4, GBP2, GCAT, GCNT2, GCNT3, GCNT4, GDA, GDF6, GDNF, GDPD3, GDPD5, GEM, GEMIN2, GFI1, GFPT2, GGN, GGT6, GGT7, GHDC, GIMAP6, GIPC2, GIPR, GJA1, GJA3, GJB1, GJB6, GKN2, GLI2, GLIPR1, GLIPR2, GLIS3, GLMP, GLYATL2, GMIP, GMPR, GNB4, GNE, GNG11, GNG2, GNGT1, GNGT2, GOLGA7B, GOLT1A, GPAT3, GPC6, GPNMB, GPR137B, GPR15, GPR158, GPR15LG, GPR160, GPR37, GPR37L1, GPR78, GPRC5A, GPRC5D, GPSM1, GPSM3, GPX2, GPX3, GPX7, GRAMD1B, GRAMD2A, GREB1, GREM1, GRHL1, GRHL2, GRHL3, GRIA2, GRIN2A, GRIP2, GRK5, GRTP1, GSDMA, GSN, GSTM1, GTSF1, GUCY1A1, GXYLT2, GYPC, H2AC21, H2AC4, H3C12, H3C8, H4C1, H4C3, HAP1, HAPLN3, HAS2, HBE1, HBEGF, HECTD2, HECW1, HELZ2, HENMT1, HERC6, HES7, HID1, HIPK2, HLA-DMA, HLA-DMB, HLA-DPA1, HLA-DPB1, HLA-DQB2, HLA-DRA, HLA-DRB1, HLA-DRB5, HLX, HMCN1, HMGA2, HNMT, HOPX, HOXB13, HOXB2, HOXB3, HOXB5, HOXB6, HOXB8, HOXB9, HOXD11, HOXD13, HOXD8, HPCAL1, HPGD, HRCT1, HRH2, HRNR, HS3ST1, HS3ST2, HS3ST4, HS6ST2, HSD11B1, HSD11B1L, HSD11B2, HSD17B11, HSD17B3, HSD3B1, HSF2BP, HSH2D, HSPA12A, HSPB3, HSPB8, HSPG2, HTR1D, HTRA3, ICA1, ID4, IDUA, IER2, IFFO1, IFI6, IFNK, IFNLR1, IFT88, IGF2, IGF2BP1, IGFBP4, IGFBP5, IGFL1, IGFN1, IGSF1, IL12RB1, IL13RA2, IL17RC, IL17RD, IL1B, IL1R1, IL1R2, IL1RAPL1, IL1RAPL2, IL20RB, IL22RA1, IL24, IL2RG, IL31RA, IL32, IL33, IL37, IL40, ILDR2, INA, INHBB, INPP4A, INPP5D, INPP5J, INSIG1, INSR, INSYN2B, IQCN, IRAG1, IRAK1BP1, IRAK2, IRF8, IRS1, IRX1, IRX4, ISG20, ISLR, ISM1, ITGA11, ITGA2, ITGA4, ITGA5, ITGAL, ITGAX, ITGB2, ITGB7, ITGB8, ITM2C, ITPKC, ITPRID1, ITPRIPL1, IVL, JAG2, JAK3, JAKMIP2, JAM3, JAZF1, JDP2, KALRN, KAZALD1, KBTBD11, KCNH2, KCNH3, KCNH8, KCNJ12, KCNK2, KCNK9, KCNN4, KCNQ3, KCTD8, KIAA0319, KIAA1549, KIAA1549L, KIF12, KIF13B, KIF1A, KIF21B, KIF26A, KIF3C, KIF5A, KIF5C, KIF6, KITLG, KLF11, KLF14, KLF2, KLF4, KLF9, KLHDC7A, KLHDC7B, KLHDC8B, KLHL13, KLHL29, KLHL30, KLHL31, KLHL9, KLK13, KLK6, KLK7, KPNA7, KREMEN1, KRT1, KRT15, KRT16, KRT3, KRT34, KRT4, KRT5, KRT6B, KRT77, KRT80, KRT83, KRTAP2-3, KYNU, L1CAM, LAMA1, LAMA3, LAMA4, LANCL3, LARGE2, LAT2, LCA5L, LCE1E, LCN2, LCP1, LCTL, LDHAL6B, LDHC, LDLR, LEF1, LEMD1, LFNG, LGALS1, LHX1, LIAT1, LIF, LIMCH1, LIN28B, LINGO2, LIPC, LIPH, LIPM, LIX1L, LMCD1, LMO2, LMO3, LMO7, LMOD1, LMOD3, LMX1B, LONRF3, LOX, LOXL1, LOXL4, LPAR1, LPIN1, LPIN2, LPL, LPXN, LRAT, LRATD2, LRCH2, LRFN1, LRMDA, LRP1, LRRC17, LRRC2, LRRC4, LRRC61, LRRC7, LRRC75B, LRRK2, LTBP3, LTF, LUM, LURAP1L, LUZP2, LY6G6C, LY96, LYL1, LYNX1, LYPD1, LYPD2, LYPD6, LYPD6B, LYPD8, LYRM1, LYST, LYZ, MAF, MAFA, MAGEA1, MAGEA10, MAGEA11, MAGEA12, MAGEA2, MAGEA2B, MAGEA3, MAGEA4, MAGEA6, MAGEB2, MAGEB6, MAGEC1, MAGEC2, MAGI1, MAGI2, MAL, MAML3, MAMLD1, MANSC1, MAP10, MAP1B, MAP1LC3A, MAP1S, MAP3K7CL, MAP4K2, MAP9, MAPK12, MAPRE3, MAST3, MAST4, MATN2, MC3R, MCAM, MCF2L, MCF2L2, MCOLN2, MCOLN3, MCTP1, MDGA1, MDGA2, MDK, MDM2, ME3, MEGF10, MEIS3, MELTF, MEOX2, METTL27, MFAP2, MFGE8, MGAM2, MGARP, MGLL, MGP, MGST1, MIA, MICAL1, MICU3, MINDY1, MIPEP, MISP3, MKRN2OS, MLLT11, MLLT3, MLPH, MMP1, MMP10, MMP13, MMP15, MMP16, MMP19, MMP24, MMP7, MNS1, MPDZ, MPIG6B, MPP1, MPPED1, MPPED2, MPV17L, MPZ, MRAS, MRGPRX3, MS4A15, MSMO1, MSX1, MT1X, MTMR8, MTURN, MTUS2, MUC1, MUC15, MUC16, MUC4, MUC5B, MVP, MX1, MX2, MXRA5, MXRA8, MYADM, MYBL1, MYC, MYCL, MYCN, MYEF2, MYEOV, MYH1, MYH13, MYH15, MYH2, MYH4, MYH8, MYL9, MYO18B, MYO7A, MYO7B, MYOCD, MYOM3, MYPN, NAA11, NAALADL2, NACAD, NALF2, NANOS1, NBPF6, NCAM1, NCAM2, NCF2, NCKAP5, NCKAP5L, NDN, NDRG1, NDRG4, NEB, NEBL, NECAB1, NECTIN2, NECTIN4, NEFM, NEGR1, NEK10, NEK11, NEK3, NELL2, NEURL1B, NFATC2, NFE2, NGEF, NGF, NHERF2, NICOL1, NID2, NKX2-4, NKX2-5, NKX6-1, NLGN4X, NLRP10, NLRP11, NLRP3, NLRP5, NLRP7, NME4, NMNAT2, NNMT, NOG, NOL4L, NOS1, NOS3, NOX3, NPAS2, NPFFR1, NPFFR2, NPNT, NPPB, NPY4R, NR0B1, NR1D1, NR3C2, NR4A1, NR5A2, NRARP, NREP, NRG1, NRG2, NRG4, NRGN, NRIP3, NRN1, NRROS, NRXN3, NT5E, NTF3, NTM, NTNG1, NTSR1, NUAK2, NUDT17, NWD1, NXN, NYAP1, NYNRIN, OAF, OCEL1, OCLN, OLFM4, OLR1, OR10H1, OR2W3, OR4C6, OR51B4, OR8G5, OR9I1, OR9Q1, OSBPL6, OSGEP, OTOGL, OTUB2, OTUD1, OTULINL, OVOL1, OXGR1, OXTR, P2RY1, P2RY6, P3H3, P3H4, PACSIN1, PADI1, PAG1, PAGE5, PALM, PALMD, PAM, PAQR5, PAQR9, PARD6G, PARM1, PARP3, PARVB, PAX3, PAX8, PBXIP1, PCBP4, PCDH1, PCDH10, PCDH12, PCDH17, PCDH7, PCDHA1, PCDHA10, PCDHA11, PCDHA12, PCDHA13, PCDHA2, PCDHA3, PCDHA4, PCDHA5, PCDHA6, PCDHA7, PCDHA8, PCDHA9, PCDHAC1, PCDHAC2, PCDHB10, PCDHB11, PCDHB13, PCDHB14, PCDHB16, PCDHB4, PCDHB5, PCDHB6, PCDHB7, PCDHB8, PCDHB9, PCDHGA1, PCDHGA10, PCDHGA2, PCDHGA4, PCDHGA7, PCDHGA9, PCDHGB1, PCDHGC3, PCOLCE, PCOLCE2, PCSK5, PDCD1LG2, PDE11A, PDE1C, PDE2A, PDE4A, PDE6B, PDK4, PDLIM3, PDLIM7, PDZD7, PERM1, PFN2, PGBD5, PGPEP1, PHGR1, PHLDB3, PI15, PI3, PID1, PIGR, PIK3AP1, PIK3C2G, PIM1, PINK1, PIWIL1, PIWIL2, PKD1L2, PKIB, PLA2G2A, PLA2G2F, PLA2G3, PLA2G4F, PLA2G7, PLAAT3, PLAC9, PLAG1, PLAGL1, PLAT, PLAU, PLAUR, PLBD1, PLCB1, PLCB4, PLCXD3, PLEKHA6, PLEKHB1, PLEKHG1, PLEKHG2, PLEKHG4, PLEKHM3, PLEKHN1, PLIN2, PLIN3, PLIN4, PLK3, PLOD3, PLPP4, PLPP7, PLPPR2, PLXDC2, PLXNB3, PLXND1, PMP22, PNLIPRP3, PNMA2, PNMA8A, PODXL2, POLD4, POLE2, POMGNT2, POMZP3, POPDC1, POPDC3, POU2F3, PPFIBP2, PPIL6, PPM1K, PPP1R1B, PPP1R1C, PPP1R3E, PPP1R9A, PPP2R2B, PPP2R2C, PPP2R5B, PRAME, PRB1, PRB2, PRDM1, PRDM5, PRELP, PRICKLE2, PRKAA2, PRKAR2B, PRKCD, PRKCQ, PRKD1, PRLR, PROS1, PROX1, PRR15L, PRR5L, PRRT3, PRRT4, PRSS12, PRSS36, PRSS8, PRTG, PRXL2A, PSAPL1, PSCA, PSD3, PSG4, PSG5, PSORS1C1, PTAFR, PTCHD4, PTGER1, PTGER2, PTGFR, PTGS1, PTGS2, PTHLH, PTK7, PTN, PTPN22, PTPRE, PTPRG, PTPRH, PTPRZ1, PTX3, PXDN, PYGO1, PYROXD2, QPCT, QRFPR, QSOX1, RAB11FIP1, RAB17, RAB20, RAB3B, RAB42, RAB43, RAB4B, RAB6B, RABGEF1, RAD51B, RAET1L, RAG1, RALGPS2, RAMP1, RANBP17, RAPGEF2, RAPGEF4, RAPGEFL1, RASA1, RASA3, RASAL1, RASGRF2, RASGRP3, RASIP1, RASSF3, RASSF4, RASSF8, RASSF9, RBKS, RBP3, REEP2, RELN, RERG, RFLNB, RFX5, RGCC, RGL1, RGL3, RGMA, RGS17, RGS2, RGS4, RGS7, RGS9, RHCE, RHOB, RHOBTB3, RHOF, RHOJ, RHPN1, RIBC2, RIMBP3, RIMKLA, RIMS3, RINL, RIPOR2, RND1, RNF152, RNF157, RNF182, RNF224, ROBO3, ROBO4, RORA, RORB, RP1, RPE65, RPS28, RPS6KA2, RPS6KA6, RPS6KL1, RRAGD, RRM2B, RSAD2, RTL3, RTL8B, RTN4RL1, RTN4RL2, RUNDC3A, RUNX3, RUSC2, RYR2, S100A4, S100A5, S100A6, S100A7, S100A8, S100A9, S100P, S1PR4, SAA1, SACK1E, SACK1F, SAGE1, SALL1, SAMD5, SAMD9, SAMD9L, SATB1, SATB2, SBSN, SCAMP5, SCARA5, SCART1, SCEL, SCG2, SCG5, SCGB1A1, SCN1B, SCN2A, SCN5A, SCNN1B, SCNN1D, SCNN1G, SCUBE3, SDC4, SDCBP2, SEC14L4, SELENOM, SELL, SEMA3A, SEMA3B, SEMA3D, SEMA3E, SEMA4F, SEMA5A, SEMA6B, SEMA7A, SERPINA1, SERPINA5, SERPINB1, SERPINB12, SERPINB13, SERPINB2, SERPINB3, SERPINB4, SERPIND1, SERPINE2, SERPINF2, SESN3, SEZ6L2, SFRP1, SH2B2, SH2B3, SH2D1B, SH3BGRL3, SH3GL2, SH3KBP1, SHANK1, SHC4, SHF, SHISA2, SHISA4, SHOX2, SHROOM1, SHROOM4, SIK1, SLAMF7, SLAMF9, SLC11A1, SLC13A5, SLC14A1, SLC16A14, SLC16A4, SLC16A8, SLC16A9, SLC17A9, SLC1A1, SLC1A3, SLC1A6, SLC25A29, SLC25A42, SLC25A45, SLC26A11, SLC26A7, SLC26A9, SLC27A1, SLC27A2, SLC2A10, SLC2A12, SLC2A3, SLC2A8, SLC35F3, SLC35G2, SLC38A5, SLC39A2, SLC39A8, SLC41A2, SLC44A2, SLC44A4, SLC44A5, SLC45A3, SLC46A3, SLC47A1, SLC47A2, SLC49A3, SLC5A1, SLC6A11, SLC6A2, SLC6A20, SLC7A7, SLC7A8, SLC9A2, SLCO2A1, SLCO4A1, SLCO4C1, SLITRK1, SLITRK6, SLPI, SLX9, SMAD6, SMIM22, SMO, SMOC1, SMOC2, SMPD1, SMPDL3A, SNAI1, SNAI2, SNCB, SNN, SNPH, SNTB1, SNX10, SNX21, SOCS3, SOD3, SOHLH2, SORBS2, SORT1, SOST, SOWAHA, SOX5, SP140, SP5, SPANXC, SPARC, SPATA17, SPATA18, SPATA6, SPATA9, SPESP1, SPINK1, SPINK6, SPINK7, SPP1, SPRED3, SPRR1B, SPRR2A, SPRR2D, SPRR2F, SPRY1, SPRY2, SPSB4, SPTBN5, SPTSSB, SRGN, SRPX, SRPX2, SSBP2, SSC5D, SSPN, SSTR1, SSUH2, SSX1, ST3GAL4, ST6GALNAC1, ST8SIA1, ST8SIA4, STAC, STARD4, STARD8, STAT5A, STBD1, STC1, STEAP1B, STING1, STK31, STK32A, STK32B, STMN3, STOM, STON1, STOX1, STRA6, STX1B, STXBP1, STYK1, SUCLA2, SUGCT, SULF1, SULT1E1, SULT2B1, SUSD4, SUSD5, SVEP1, SYBU, SYNC, SYNDIG1, SYNE1, SYNE2, SYNE3, SYNGR3, SYNPO2L, SYT1, SYT11, SYT12, SYT14, SYT16, SYT5, SYT8, SYTL2, SYTL4, SYTL5, TAB3, TAC1, TAGAP, TAGLN3, TAS1R3, TBC1D1, TBKBP1, TBL1X, TBX10, TBX2, TBX20, TBXA2R, TBXAS1, TCAF2, TCF7, TCF7L1, TCN1, TCN2, TDRD5, TDRD6, TDRD9, TDRKH, TEC, TECPR1, TENM1, TENM2, TEX30, TFEB, TFPI, TFPI2, TGFA, TGFB2, TGFBR3, TGM1, TGM2, TGM5, THEMIS2, THNSL2, THSD7A, TIAM2, TICAM1, TIMP1, TIMP2, TIMP3, TLE2, TLL1, TLN2, TLR1, TLR2, TLR4, TLR6, TM4SF18, TM4SF19, TM4SF5, TM7SF3, TMC4, TMC7, TMCC3, TMEM130, TMEM132A, TMEM154, TMEM156, TMEM163, TMEM169, TMEM170B, TMEM221, TMEM229B, TMEM25, TMEM255A, TMEM270, TMEM45A, TMEM52B, TMEM79, TMEM86A, TMEM92, TMPRSS13, TMPRSS3, TMPRSS5, TMT1A, TMT1B, TMTC1, TNFRSF10C, TNFRSF10D, TNFRSF11B, TNFRSF13C, TNFRSF1B, TNFRSF8, TNFRSF9, TNFSF10, TNFSF15, TNFSF18, TNFSF8, TNS2, TNS3, TOP2A, TOX, TP53, TP53I11, TP53I3, TP53INP1, TP53INP2, TP63, TPK1, TPM2, TPRG1, TRAF3IP3, TRAM1L1, TRANK1, TREML2, TRHDE, TRIB2, TRIM58, TRMT9B, TRPC1, TRPC4, TRPM2, TRPM4, TRPM6, TRPS1, TRPV2, TRPV3, TRPV4, TRPV6, TSC22D3, TSHZ3, TSPAN10, TSPAN12, TSPAN18, TSPAN2, TSPAN8, TTC39A, TTC7B, TTLL7, TTYH1, TTYH2, TUBA1A, TUSC1, TXK, TYRP1, UBXN10, UGT1A1, UGT1A6, UGT8, ULBP1, ULK1, UNC13A, UNC13B, UNC5A, UNC5B, UNC5D, UQCC2, USH1G, USP2, USP44, VAMP5, VASN, VAV3, VAX2, VCAN, VCX, VCX2, VCX3A, VCX3B, VGLL3, VILL, VIM, VIPR1, VNN1, VNN2, VSNL1, VSTM5, VTCN1, VWA2, VWA5A, VWA5B2, VWA7, WAS, WDFY4, WDR17, WDR45, WDR72, WFDC12, WFDC2, WFDC3, WFDC6, WFS1, WIPF1, WIPI1, WNK4, WNT10A, WNT4, WNT5A, WNT5B, WNT6, WNT7B, WNT9A, WT1, XAGE1B, XCL1, XIRP2, XKR6, XRCC3, XYLT1, YIF1B, YPEL2, YPEL3, YPEL5, ZBTB20, ZBTB47, ZBTB7C, ZC4H2, ZCCHC24, ZCWPW1, ZEB1, ZFHX4, ZFP28, ZFP36, ZFP42, ZFP57, ZFP82, ZFP92, ZIC1, ZIK1, ZMAT3, ZMYND8, ZNF185, ZNF211, ZNF233, ZNF254, ZNF256, ZNF257, ZNF280A, ZNF300, ZNF320, ZNF329, ZNF334, ZNF347, ZNF396, ZNF43, ZNF430, ZNF461, ZNF469, ZNF470, ZNF488, ZNF492, ZNF493, ZNF518B, ZNF556, ZNF560, ZNF572, ZNF608, ZNF615, ZNF616, ZNF626, ZNF677, ZNF69, ZNF704, ZNF726, ZNF737, ZNF772, ZNF804A, ZNF827, ZNF844, ZNF85, ZNF878, ZNF880, ZNF883, ZNF93, ZNF98, ZSWIM4, ZYG11A
Column: cd-23-0389_supplementary_table_2_suppst2.xlsx-DeSeq2_NonSwitched_vs_Switched-Gene_symbol
Caption: RNA-seq and GSEA results in switched vs non-switched keratinocytes  Click here for additional data file

Paper: PMC10551668 (part 4 of 4)
